Paper: PMC7057467
Gene lists read by software from the paper's tables and supplementary files (Rummagene). Names were converted to human gene symbols, whatever the organism studied; row order is not kept.

Column: 12864_2020_Article_6465.nxml--Unnamed_0
Caption: the first year brain development of human and chimpanzee, the gene expression data include **1**  Overlapping DNBs/DEGs between human and chimpanzeeRAET1ELEFTY2TUBB2BPPM1JCCDC182SIRPDOR5L2FPR1GPR34FCGRTP2RY12AIF1SIOR10H2CD14PIK3CGRP11-1407O15.2TNFAIP3
Genes (17): FCGRT OR5L2 TUBB2B CD14 PPM1J GPR34 SIRPD FPR1 LEFTY2 OR10H2 PIK3CG P2RY12 AIF1 RAET1E CCDC182 SI TNFAIP3

Column: 12864_2020_6465_MOESM4_ESM.xls-ChimpDEGs-Chimpanzee_DEGs
Caption: chimpanzees were used. According to the three criteria of DNB for detecting tipping points [1**4**]  Additional file 4. The DEGs of human and chimpanzee around the tipping point. The overlap genes between DNBs and DEGs of two species
Genes (352): VAMP5 CATSPER2 FZD10 ASB15 TSPAN8 RBPJL AOC2 NLRC3 S100A8 PIK3CG TNFRSF17 TFAP2B SLC16A3 CACNA2D1 ZKSCAN8 VASH2 UMOD RTP3 LCLAT1 ZDHHC21 CXCL2 CRYBA2 TMEM39B WFIKKN1 VEZF1 ATF6 DSG3 TROAP TRHDE LRP3 FAM181A SNX8 IL1A CCDC30 GPER1 FOXM1 SLC23A3 PRM1 ACSF2 SERTM1 GAPT AEN VASH1 C1R ADGRE3 ASCL2 ZNF846 P4HA3 S100A9 TMEM71 LCN12 HTR2C KRTDAP BCO1 ACOT4 HTR4 PAX6 ESM1 TEX14 DEFB123 APOL5 RIPPLY3 ITGA5 RASD1 NTN5 SLC16A5 HSPB7 KNCN NXNL2 SUCNR1 ZNF114 CFAP276 OR5L2 AMBP DEF6 ZKSCAN7 PIGQ RAD51B PIP5K1B UCN REC114 ZXDA PRR19 ITIH2 OR2L13 BFSP2 OSBPL7 SLC52A3 INSL6 TMIE MBL2 MVP RAET1E CRB2 PRR23E RGS9 MYO1E PSMB8 C1QA DZANK1 ZC3H3 PAPLN CREB3L3 NPY SPACA1 LEFTY2 ADAMTS1 PXT1 RFPL2 MOV10L1 MTCL3 TMEM267 FCGRT SDR42E1 LRRC46 CER1 ATXN3L ZNF160 IRAK2 XDH LGALS12 BTBD17 PGM5 SLCO6A1 PTPN21 NEXN ZNF335 SRGN DPP4 CDC40 ELMO3 ALPK2 DUOX2 RTN4RL2 ADAMDEC1 CHODL ACSM1 WNT7A MAMDC2 PPP4R4 P2RY12 BSND CFAP100 GIMAP2 GPX7 RHBDF2 SERPINA4 NOXO1 SMAD6 CYSLTR1 IRF1 ACSM3 PIDD1 TEX26 SELL MAN2B1 CEP57L1 KYNU SLC2A4 ZNF831 CCDC40 TNFAIP6 GAB3 GALR3 TGFB1 ZDHHC20 CDH18 C6 PDHA1 PLG IGFL2 MB LAMB2 PACSIN1 COL26A1 CD28 GLRB FCGR2B TCTN1 TWIST1 FGFBP3 FAM186B IFITM2 EVI2B CRYM C14orf39 DAGLA COL24A1 CPA3 RNF130 PSD4 GAMT P2RY13 ASPM DKKL1 CLMP GJA9 CYP3A7 ZNF800 SESN3 E2F8 HLA-DMA NAA11 PGLYRP4 GPR153 CRYGN KCNIP4 RCN3 BRCA1 OR10H2 NYX GPR34 UNK MELTF SLC7A7 CDC50A SLC75A1 NGEF NR1I3 CD14 KRT23 BAAT TENT5D CARMIL1 FAM124A TUBB2B S1PR4 MGAT5B PNMT GP2 GFI1B CD84 KCNJ1 DUSP4 TRABD2A PIP5K1A RTN4IP1 SLC6A13 ANGPTL4 CPM TTR ELK3 AMN C8A SLC22A1 IMPA2 ATE1 ASTE1 B2M RECQL4 MOK CYP26B1 CCR1 LCK ZBTB25 RBPMS2 SLC10A2 EXOG EFL1 PAFAH2 SIRPD ALKAL2 FPR1 C1orf53 C16orf89 IL4 LRRC1 ZBTB12 IGLON5 WFIKKN2 STKLD1 DRD1 GCSAML FFAR2 MMRN1 BTG2 CCDC182 ZSCAN9 NOTCH4 MGP MS4A3 ESAM CCDC196 CGNL1 ABCG8 POC1A PAGE1 SH2D5 ZNF462 ZMAT4 LAYN MAN1A1 PSKH2 CARD11 TTLL1 IRAG2 HOXD4 TSSK6 GPR50 MUL1 OMD ZNF586 EFNA5 LMOD1 BOK INHA SPMIP5 SUN2 RIBC2 STATH TYMP PDLIM3 TRAF4 RXFP1 C16orf54 ALB POU2AF3 PZP AIF1 ODAPH U2AF1L4 ZNF19 SI RPGRIP1 KRTAP13-1 ESPNL CCN1 GAPDHS MYLK2 PPM1J STXBP5L PAK1 GBGT1 CHIC1 TAF6L ZNF624 OLFML3 MSN AZU1 PARVG BCAS4 PODXL2 CCDC68 CLIC4 ACRBP RETN ACP3 PTPRC CTCFL STK26 CDK18 TMEM156

Column: 12864_2020_6465_MOESM4_ESM.xls-Sheet1-The_overlap_genes_between_DNBs_and_DEGs
Genes (16): TUBB2B GPR34 SIRPD CD14 RAET1E AIF1 P2RY12 SI OR5L2 FPR1 OR10H2 PIK3CG PPM1J LEFTY2 CCDC182 FCGRT

Column: 12864_2020_6465_MOESM6_ESM.xls-human_ipa_summary-Unnamed_1
Caption: the two species are used for pathway enrichment analysis by IPA [42] (Additional file **6**)  Additional file 6. Detailed DNB genes and DEGs IPA analysis summary and network analysis results
Genes (306): DDIT3 PTPRF NTSR1 PLPP6 INTS13 ENO1 PTGES3 LPAR5 BRDT INTS6 BANP ARF4 JADE1 APH1B GPR34 REST CHORDC1 ANXA1 USP15 HCN3 TIE1 GPRC6A LMO1 KCNC2 FXR1 TOM1L1 ZDHHC24 AIG1 RND1 MICAL2 NFIL3 UGT8 NME4 NLRC4 PVALB F2R FASTKD4 IER5 SESN3 GPBP1 MAL TTLL11 ANAPC10 CRLS1 ALS2CL SGMS2 CD209 GIMAP4 ATP8B2 SYTL2 SLC2A3 INHBA BMP6 IRF2BP2 MOG PABPN1 DMXL2 HSP90AA1 DDX20 OMA1 ERMN UGCG GPR75 CERS4 PGAP1 RGS2 NFE2L2 TRAPPC6B LMX1B GPC1 ICAM4 LYSMD3 HSPH1 P4HA2 PWWP3B OSBP NR3C1 RPRM MCL1 TRMT10C CXCL8 EMP1 MDM4 PPP2CB GLP2R APTX DNAJB4 IL2RA VIPR1 NAP1L2 TOX4 WDFY3 GRAMD2A TBPL1 FOXI1 FPR1 ZMYND10 RABGGTB NUDT9 EGR1 GEM LASP1 RGMB TF NMUR2 NUP35 GJD2 CCT4 TRMT44 TUBB2B MIB1 NUFIP2 STAT6 PRDM16 DHX15 JUN TSPYL4 CSNK2B MAML2 SRF OSER1 C3 CHST7 THPO TNFAIP3 DLX5 ADRA1D AHSA1 GCG CFAP90 PPP1R14A ADM STXBP4 BTD USPL1 CXCL16 LTAP1 RPS6KA3 PPRC1 HSPA4L SLC4A2 HSD3B1 TAX1BP3 DNAJB1 CYP19A1 GRAMD1A MOB4 EIF5 TENT5A DYRK1A EGR2 ZNF536 ERLIN2 ENPP2 CPEB3 SERPINH1 DNAJA4 HPGDS NPAS4 HSP90B1 SERPINE1 KDM5A SERF2 S100A10 BCAS1 FGF4 BASP1 SMIM7 IER2 SUDS3 DENND4A SLC5A3 SPINK5 RTL6 HTRA3 SORBS3 LAMB3 AKIRIN2 BAG3 EOMES STIP1 HMGA1 ETNK1 GPR4 ALDH18A1 GPC2 SEMA4F CACYBP BYSL EIF2AK3 FCGRT NKRF ORC2 PPP1R15A LRMDA RPS6KA6 ADGRE1 UBTF TRA2B MST1R MYT1 PIANP TCP1 CSGALNACT1 SH3GL1 ALKBH1 FKBP4 TESK1 CDH20 MXD1 ABT1 ZFAND2A NR2F2 GDNF PPIP5K1 P2RY12 CLDN3 DAPK2 HSPE1 APOA4 FGF23 LOXL2 HES1 ADAM28 FASLG DIAPH2 DIO1 MMP17 GPX4 CD14 FOS SOX11 VNN1 NTNG2 ABHD3 CCM2 TIPARP HOOK1 IL7R CADM2 ALDH1L2 RETREG3 MRPL18 DNAJB6 CDC42EP5 PPP4C CLEC10A FBXO33 MINPP1 NGF CDH22 CSF1R STRN TFRC RSL1D1 DAG1 LGR6 UCN3 DUSP2 CX3CR1 KIAA0319L ZC3HC1 DIPK2A HELB SMAGP TFIP11 ALS2 NDST2 DSEL ASCC1 SMCHD1 UBE2D3 SRC MANF SLC16A9 CRYAB ZNF445 CCT2 OLFM1 TRMT2A MFGE8 ASCC2 PYCR3 RAG1 GJC2 ITPRIP CCN1 ISG15 CHPF2 HSP90AB1 ATP5F1B C1QB MAP3K7 MPO IP6K3 R3HDM4 IL1R2 PDE1B TMPO P2RY10 OR51M1 TRH CA7 HSPB8 MTO1 FAM89B

Column: 12864_2020_6465_MOESM6_ESM.xls-human_ipa_upstream-Human_DNB_genes_and_DEGs_IPA_analysis_Upstream_analysis; 12864_2020_6465_MOESM6_ESM.xls-chimpanzee_ipa_upstream-Chimpanzee_DNB_genes_and_DEGs_IPA_analysis_Upstream_analysis
Caption: the two species are used for pathway enrichment analysis by IPA [42] (Additional file **6**)  Additional file 6. Detailed DNB genes and DEGs IPA analysis summary and network analysis results
Genes (351): CYBB PIAS4 NFATC2IP ETS1 IL2 ST8SIA2 MAP3K14 MBD2 IL6 NR3C1 SMARCA4 NXF3 TGM2 NEFM TAF4B FASLG TREM1 PKP2 TOX3 TBX2 HEXB HBEGF PRG2 NPM1 NR5A2 TRAF3 BATF2 PRDM1 ESR2 NOD2 ELANE ZNF140 GPD1 ENG S100A8 STK11 PLG ADD1 TET3 PIK3R5 FBLN5 IRF1 BHLHE41 CITED2 PTF1A VDR FGF7 RNF126 EREG RARA SLC2A4RG MED21 CNGA2 TGFBR2 IRAK4 MEF2A SLC22A3 MOG LNPEP ZNF407 ZFP36 IL15 TYK2 IGF2R CSF3 MYD88 VCAN GABPB2 CYP3A4 SOD1 TEK ASF1A UBA2 FOXP3 SLC6A14 LHX1 SLC25A33 FAS IL1A NTN1 CDK3 SFTPD CBX5 MRTFB RGS10 PTPRCAP RHO TNFSF11 PSMB8 STAT4 S100A10 MBD3 SCNN1G SOS1 TICAM1 SMURF1 CCND1 NAP1L1 E2F7 CD9 SAFB FGL2 ZP3 SCNN1A OSM BCL10 CSF1 ZBTB16 EGR1 RDH5 TNFSF9 MAPK7 RBPJ OSCAR ZNF431 ZNF423 WWTR1 LYN PSMB10 ZFHX3 LGR4 IL23A TAC1 FGF1 RASSF8 ATG16L1 ANPEP C5AR1 MYO1A CPEB2 LY6E OAS1 INS NPBWR1 GATA3 ADA ZNF708 MAP3K3 LEPR ZNF85 CD2 LUM CCR3 ZIC2 PF4 TREM2 APBB2 ZNF43 LRAT ZNF254 MCPH1 PIP5K1C MIF CD40LG ADD3 PTGER2 ITGA4 CDK7 MBP CSF2 CNTF MTPN NEUROG2 SERPINA12 CD200R1L UBN1 CD8A FBXO44 PTPRE FGF2 CCR2 ZNF429 DUSP16 POU3F3 AMH FABP1 SCGB1A1 HIRA PPP2CA TOX4 LCN2 PSG1 MED7 AMOT RARRES2 GSC SERPINB2 MMP9 CHUK CASP1 MYB MARCHF3 FOXO1 DNASE1 SKP1 MGAT5 ADORA2B F5 OTX2 GDF9 NREP PRL RC3H1 SND1 TEAD4 S100A6 DEPDC1 MMP10 MSX2 TGFA VIPR1 FHL1 TLR3 CXCL10 ROCK2 MAT1A SERPINE1 EHF TNIP1 HRAS IL17C SIGIRR ASXL1 CFTR TLR4 IFNG EGLN1 BANF1 TGFB1 COL14A1 PLAGL1 MEIS2 ZNF224 IL21 MARK2 PCYT1A CYP21A2 IKBKB EDNRA AIF1 ZNF184 MBD1 IL10RA CCN1 ZNF100 CD14 TLR9 MYBPC1 SOS2 SFTPA1 NFKBIA RFX5 CCNC CD40 IL17A ASH1L ZNF528 TSLP STK38L TFAP2A C5 IL12B CARD9 GNA15 TRAF3IP2 IL17RA TNIP2 SLC25A13 KLK5 UNC5B ZNF91 IL1B NR1H4 CEBPA RORC GFRA1 UPF2 H2AZ1 CTSO RGS9BP APBB3 TMPRSS4 ETV5 CCN5 TGIF1 INPPL1 CDKN1A FOXL2 TFCP2 SPI1 TCIRG1 TNF CYP7A1 STAT1 HNRNPL PIK3R6 ADAM10 CTSV KRT17 IL10 OGG1 TP63 ZNF665 LIF CIITA MTA2 STAT3 APOE BTC PTPRJ IMPDH1 RELB NOTCH1 UBE2I VPS45 RELA TH EN2 EBI3 CCL21 PTH ZNF287 PLAU RNF4 CIDEA NCOR1 SMAD3 CMKLR1 TNFRSF9 ESR1 EN1 NRXN1 TRAF2 PIK3CA TP53 SLC51A TNFAIP6 COL1A2 TRADD BMP15 NSF ADAMTS12 HIF1A ITIH1 ASIP ITIH2 NCSTN C3 LTBP4 SMAD1 SEMA7A

Column: 12864_2020_6465_MOESM3_ESM.xls-Sheet1-We_get_371_trigger_DNBs_of_human_and_132_DNBs_of_chimpanzee_There_are_one_gene_which_are_overlaps_of_two_parts_DNBs
Caption: the first year brain development of human and chimpanzee, the gene expression data include 1**3**  Additional file 3. 371 DNBs of human and 132 DNBs of chimpanzee. There are one gene which are overlaps of two parts DNBs
Genes (335): CHORDC1 ENO1 CCT4 TESK1 DSEL RPP40 SRF KIRREL2 FXR1 FHL5 XPNPEP1 TMEM255B GPC1 ERLIN2 SESN3 TAC4 SH3GL1 ABHD3 FBXO33 ALDH18A1 P4HA2 SLC25A36 SACK1E HAPSTR1 GKAP1 NUDT9 GLP2R JMJD6 MLKL UTY NTNG2 ZNF536 HSPA6 CELF6 ATOSB IL5RA ASCC1 FERMT3 SPATA20 HSPH1 ODAPH ANAPC10 TBPL1 FKBP4 GPBP1 ZNF112 STAT6 FOXI1 MKLN1 HSPA1B STIP1 MLH1 SPTSSA CHIT1 C3orf38 SUDS3 PABPN1 UBA7 DIAPH2 ZNF473 SUN3 NUFIP2 AKIRIN2 IL1R2 TSPYL4 TAX1BP3 ULBP3 DNAJB6 HSPE1 ATP8B2 ZNF445 CHAMP1 ANGEL2 USP15 HSPA4L G0S2 PTPRF TNFAIP3 KIAA0319L LIMCH1 MTO1 RND1 RPL3L PUS3 DYRK1A NAA16 UTP23 PTCH2 CRLS1 SLC2A3 EFHB HSPA1L OTUD1 PPIP5K1 CCM2 NPAS4 GIP GEM CCN3 ACTRT3 CHPF2 INSL4 RABEP2 GDNF NUSAP1 TMEM204 MRI1 PMVK JUN TRA2B ATG5 KRT85 FBP2 MYT1 SEMA4F SOAT2 KLHL35 PLPP6 LMX1B CRIP3 CPEB3 PWWP3B MMP17 NR2F2 ZNF165 ARSJ BAG3 RGMB TOP2A TRMT2A ZNF114 MCL1 CADM2 RSL1D1 RETREG3 LCMT2 SORBS3 EIF5 NOP56 RABGGTB CLDN3 SLC5A3 PLSCR3 PLEKHH3 ARF4 TMPO AQR ISG15 BASP1 OR51M1 FOSB ING1 NUP35 HSPA1A PTGES3 UBE2D3 REL RUNX3 HOOK1 AIG1 EHF EIF2AK3 MGARP SRC UGCG CCT2 JADE1 PPP1R35 INTS13 PPP2CB HSP90AA1 LOC124900286 BANP ZC3HC1 MIB1 OSBP NR3C1 HSPB8 FAM89B TCP1 CSNK2B DUS3L NR0B2 TPSG1 AHSA1 ALKBH1 RTL6 DIPK2A ZNF641 ANXA1 DDIT3 COQ3 RGS2 SERPINH1 ENTHD1 TST EED LTAP1 ANKRD37 IER5 INTS6 ZNF184 TCEAL9 CRYAB TIE1 R3HDM2 ZNF227 RPS6KA3 MOB4 SLC4A2 SERPINE1 KCNE4 ZC3HAV1 UPK3A TIPARP HSP90AB1 HELB XPNPEP2 RNASEH2C DMXL2 CD59 MAP3K7 INSL6 NFATC3 DNAJB1 SLC51B IRF2BP2 RAB34 BTD RPE GABPB1 SPTY2D1 FOS CACYBP TOX4 EGFLAM CSGALNACT1 MINPP1 TRAPPC6B WDFY3 PLEKHF2 GJD2 ZBTB11 MSL3 TENT5A SUGT1 HELZ2 GAGE1 OSER1 PLEKHS1 PPP4C ZFAND2A PIANP NFIL3 NCK1 IFNA21 R3HDM4 ALS2 MRPL18 DHX15 CREBRF PPRC1 HES1 LASP1 RSRC2 GPX4 SLC25A25 DNAJB4 CCN1 GRAMD1A PPP1R15A USPL1 APTX NAP1L2 DEDD2 H2AC6 ETNK1 CLK1 KDM5A GCNA SERF2 NFE2L2 MED4 MANF UBTF EMP1 NDST2 DAG1 GALK2 TRMT10C HSPA4 SAMTOR HAUS2 PGAP1 DNAJA4 CMTM3 HSP90B1 DENND4A CAPN1 NKRF REC8 EGR2 CLVS1 MYEOV GATAD1 DDX20 EGR1 EOMES CKS2 ZNF133 TRAPPC5 FIBCD1 SUSD1 TMEM25 NEDD4 SYT14 SMCHD1 IER2 LIG4 S100A10 HPDL DNAJA1 LYSMD3 TFIP11 KCNS3 CD58 SLC16A4 MXD1 MPHOSPH6 CHMP7 ATP5F1B RAG1 GPR50 MAMLD1 LRRCC1

Column: 12864_2020_6465_MOESM3_ESM.xls-Sheet1-Unnamed_2
Genes (116): SMPD2 CFAP221 CERCAM LRWD1 RPE65 PRUNE1 EEF1AKMT2 ALDH5A1 F2RL2 SPACA4 WARS2 IFT27 CCDC116 PEAR1 ANKRD29 MBOAT2 TRIM50 ZXDC ATOH7 ACOT12 TAS2R5 PTDSS1 CPXCR1 GCNT2 GMFG TYMS TGFB3 ZNHIT1 KLHL11 SNIP1 SAMD8 PROSER3 ZBTB37 NAGS TMEM47 ANKRD54 HOXA7 SLC38A4 KCNH6 FKBP7 EIF4EBP1 CEACAM19 VILL SMCO3 LILRB4 SPINK1 COXFA4L2 CHAD EREG ZNF574 ZNF90 SCT CLTRN PCDHB2 SPRR2G SLC25A34 MYH8 ANXA3 CLEC4C NGFR LTA4H PRRG2 SACK1A NOC4L PYHIN1 THPO KANK4 AMER3 FKTN TGFA WLS EPB41 DHX57 SHARPIN TNFAIP3 ZNF766 NPVF SAP30 DOHH NUP42 HTN3 MXD3 TMEM115 MTERF4 EPS15L1 CCNA2 FEZF2 FAM217B YAP1 PTGIR C6orf141 RDH10 MAP3K8 PSMB2 FDFT1 CYB561A3 IKBIP GABPA MECR IL18R1 CA13 CHD6 FGF7 APOBEC2 PDSS1 KSR2 FCER1A SLC27A6 OR4N4 PPP1R13L CNTROB NFE2L3 EIF3K CD1B TXNDC11 IL11RA
